Paper: PMC6292939
Source: Rummagene, which extracts columns of genes from supplementary tables. Genes are given as human symbols even where the study used another organism, and not in the table's order.

Column: 41598_2018_36168_MOESM9_ESM.xlsx-Elastic_net-ZBP1
Caption: features for distinguishing the metastatic patients from the non-metastatic group (Fig. 8A) (Supplementary Table **S8**)  Supplementary Table S8
Genes (50): TRAPPC9 SRCIN1 PABPC1 ATF6B TSPAN18 CENPM ARL8A GDI1 SLC41A3 SERPINE1 LRCH1 GNG4 MED30 THADA VEGFA PRR5L MAPKAP1 CCDC3 UXS1 COL9A3 ZNF185 RAD18 INPP5D NR1D1 LMO7 WIF1 PCDH1 ANK3 EFHD1 BMERB1 CCNJ ETV4 NR2F1 BEX2 TSC22D3 SCT TMPRSS4 MUC20 PAN3 AGMAT PARVG HDAC5 TYW2 IPO5 DHRS12 ZBTB49 HSF1 ZCCHC3 ALPL SLC19A2

Column: 41598_2018_36168_MOESM9_ESM.xlsx-multivar_logsitic_regression-Unnamed_0
Caption: features for distinguishing the metastatic patients from the non-metastatic group (Fig. 8A) (Supplementary Table **S8**)  Supplementary Table S8
Genes (51): PCDH1 ZCCHC3 NR2F1 MUC20 AGMAT BEX2 PAN3 TMPRSS4 COL9A3 TSPAN18 RAD18 BMERB1 INPP5D HSF1 SCT LRCH1 WIF1 CCNJ THADA ZBTB49 GNG4 ZBP1 ALPL IPO5 HDAC5 SLC19A2 SRCIN1 GDI1 PARVG UXS1 ZNF185 MED30 CCDC3 PABPC1 TYW2 VEGFA NR1D1 DHRS12 TSC22D3 ANK3 ATF6B PRR5L SLC41A3 SERPINE1 TRAPPC9 ETV4 MAPKAP1 ARL8A LMO7 CENPM EFHD1

Column: 41598_2018_36168_MOESM2_ESM.xlsx-Wilcoxon_rank_sum_test-Unnamed_0
Caption: non-metastatic colorectal cancer patients (P value < 0.05, Wilcoxon rank sum test; Supplementary Table **S1**)  Supplementary Table S1
Genes (140): BHLHE40 SMAD4 AFF4 PAF1 NR2F2 NFIB EP300 HOXA10 TFAM ZFHX3 NCOA3 HOXA4 TOE1 RELB NFKB1 SMC3 STAT5A CDC5L UBP1 NKX2-1 SIN3A KLF5 VEZF1 HNF1A FOXP1 HNF4A SP1 MED1 ELF4 GATA6 ATF1 YBX3 HSF1 NCOR1 GATAD1 NIPBL ESRRA SMAD2 CUX1 AHCTF1 STAT1 STAT3 LEO1 JUNB ZNF706 HIC2 ZNF281 SMAD5 MAX IRF8 TFDP2 SMAD3 STAT2 SATB1 YBX1 YY1 BCAT1 TRPS1 EZH2 NFKB2 SOX3 FOS PCF11 NR2F6 ELF3 USF1 TRIM28 POLR2A SRC CTCFL TET2 ZBTB7B CEBPZ CREB1 GMEB1 GMEB2 FOXK1 NCOR2 IRF3 RAD21 ELF1 MED12 CDX1 CBX3 NFYC ETV6 KAT7 ADNP2 CDK9 JUND FOXA1 GLIS3 REPIN1 BTF3 RELA ZNF143 RUNX1 CTCF RCOR1 FOXO3 TFCP2 CIC STAG2 ADNP RFX2 SMAD1 RBCK1 STAT6 RFX1 TFDP1 TOX4 DRAP1 TP53 SMC1A MEF2D LARP7 UBTF MECP2 BRD1 CBFB CEBPB SP3 KCMF1 NFYB HOXD13 HMGA1 FOXK2 IRF9 CREBBP FOXC1 HNF4G CASZ1 DMRT1 STAG1 RBPJ SOX9 CDX2 MECOM JUN FOXD2

Column: 41598_2018_36168_MOESM2_ESM.xlsx-Wilcoxon_rank_sum_test-Unnamed_4
Caption: non-metastatic colorectal cancer patients (P value < 0.05, Wilcoxon rank sum test; Supplementary Table **S1**)  Supplementary Table S1
Genes (18): IRF3 MEF2D HNF4A STAG1 CREB1 FOXK1 HOXA4 RAD21 KAT7 NIPBL ADNP STAT1 REPIN1 MECP2 HSF1 CUX1 MED1 HNF4G

Column: 41598_2018_36168_MOESM7_ESM.xlsx-HCMDB_validation_gene_list-ABCB1
Caption: their biological functions, we conducted functional enrichment analyses to these target genes (Supplementary Table **S6**)  Supplementary Table S6
Genes (298): RALGDS DOCK1 EFNB1 PROC NCR3LG1 PTK2 FLNA CDX2 HSPB1 TMEM88 ACTN4 MAP3K7 TES JUP NET1 SLC3A2 ALPL APMAP MAPKAP1 TRAF4 THBS1 LTBP1 CXXC4 ATM CCN2 PIWIL4 RPS6KA3 IGFBP5 GSK3B THRB ETV4 SDC4 PLXDC1 CDH13 VEGFA EVL TFAP4 TPP1 MMP15 FOXQ1 EPC1 SPAG9 PLXNB1 ZBTB33 PLA1A DNMT3A S1PR1 SND1 MET CYLD SOX4 LIMK1 E2F3 AXL CEACAM6 ANXA4 GAB1 OGT ERBB2 PRAME FOXO3 EHD2 RAB22A EGR3 AMACR HEY1 RDX RARB DDR2 KDM4C SMURF1 RUNX3 FGFR3 EYA2 BCL9 SATB2 EDN1 UMPS KIF3C XIAP PRLR DPYSL3 UBE2I NTN1 DNAJB6 ZNF350 MDC1 VDR IL13RA1 IL34 ABCC5 YY1 F11R ADAMTS13 ATP6V1C1 MUC20 PIM1 TNS1 NOTCH1 HVCN1 FERMT1 CDK8 WASL STARD13 STAT6 EPSTI1 ING5 PRKCE PRNP FLT4 MAF HSF1 FERMT2 PREX1 PLCE1 NME1 WT1 SULF2 ERBB3 TEK SMURF2 ACE GLI1 NAB2 PDGFRA NCOA3 ARNT CRIM1 SDC2 PRKD3 IGF1R HTRA3 TMPRSS4 SYNPO2 SERPINE2 PAX8 KDM3A SYK PITPNM1 SETDB1 AQP1 AMOT SMAD3 DIXDC1 CCR7 UBE2C SIAH1 CPE EIF6 PTGIS NEDD4 INPP4B DOCK4 PTPN1 SHH TNS3 NLRP1 ANTXR1 SPARC YAP1 LAMP3 WSB1 TIMP3 NFATC2 SHC1 MMP2 EPS8 THY1 LEF1 ZNF703 CBL AIFM1 IGFBP3 SYNJ2 EGFR STX2 BIRC5 PTCH1 TPX2 RASSF2 SCARB2 BCL2L1 ASAP1 SERPINE1 WWOX ATP11A SPON2 ENAH MKI67 DAB2IP RECK PRKD1 IRS1 TRAF6 CDH1 ACE2 PREP PIK3R1 KARS1 TNFAIP3 COP1 DAB2 ELMO1 SMAD6 JAM3 LAPTM4B MYC BRCA1 WIF1 RAB37 CHEK1 PRSS3 GNA12 MAPK9 ITGB5 BRD7 ASPN CUX1 CEACAM1 SKIL MAPK14 CCNB1 CLDN4 CCNA2 PIP4K2A UTRN ALDH1A3 ABL1 HSPD1 CDH17 SATB1 VAV3 RTKN EPCAM PLAGL1 AKR1C3 PECAM1 ELF1 MAML1 GGCT BCAM NRF1 WASF3 RAB40B LOXL2 HIP1 EPHB1 PDGFRB ZNF217 RPL39 OCLN XRCC2 TSPAN2 WWTR1 AGO2 NAMPT UBE2V1 MCTS1 CBX8 ENPP2 AXIN2 SRF ABI2 CFTR PLEC EIF1AX PTK7 ZFX SRPK1 ID1 FGF19 CUL1 FGFR1 RERG FOXK1 CMTM3 PTEN DNMT3B MSI1 MSH2 ZFHX3 CCN4 EREG VAV2 YWHAG NCOA2 TIMP2 SCRN1 VCAN CFL1 DKK3 FLT1 CTNNB1 CDK5RAP3 NOS3 DPYD RASA1 TMEM97

Column: 41598_2018_36168_MOESM6_ESM.xlsx-2258_Target_Genes-SEPT7; 41598_2018_36168_MOESM8_ESM.xlsx-multivar_logistic_regression-Unnamed_0
Caption: 2258 credible target genes of HNF4A, HSF1, MECP2 and RAD21 (Fig. 5C) (Supplementary Table **S5**)  Supplementary Table S5
Genes (2191): STX4 PDE7A RNF114 BRPF1 DNMT3B SSH3 RPP40 ZFTA SNX10 TICRR ZSCAN26 TSPAN6 TBC1D5 PDP2 TBL1X ZNF34 ABCB6 ZFYVE16 KLF12 BIVM LTBP2 TPP2 MAPKBP1 RGL1 PPP1R3C AVIL TDRD3 PCDH1 GLI1 PLA1A ZSCAN21 FGGY MTCL2 ESYT2 RSU1 PITPNM1 PLEC PCMTD1 AKAP1 SPARC ZNF746 UGGT2 KMT2E ARHGEF10L ZNF714 ZNF74 MAP1A NFATC2 OPTN UMPS DGAT1 EIF4G3 BCAS4 OSER1 COG1 NUP160 ZC3H12D CCDC34 SUCLA2 ZBTB10 CACNA1H PLXDC1 GPR160 TRIM24 INPP4B ZHX3 ZC2HC1A PPM1F TCF4 MYO7A ABCC4 SNTB2 PSD4 POLRMT SLC25A45 MSI1 ZNF687 RARA SSUH2 DPY19L4 PIP4K2B TMEM154 GGA3 HERPUD2 RALGDS KLHL29 GRHL2 QKI TOM1 STK3 NXT2 ARSG ZNF423 CHMP3 CLIC5 URI1 PRKRIP1 CACNA1C C1S LEF1 PRRC2A NME1 CHD6 ITPR2 NOL4L LTO1 CFH IST1 NSMCE2 E2F8 TPP1 ZNF764 COMMD5 RAB11FIP5 TBC1D9 PLCB4 SHROOM4 MRPL48 ADCY4 DUSP18 PELI2 HSF2 AXL SLC22A4 CNNM2 HDAC6 GEM TMEM14C PTPRO ARHGEF7 NPTXR LRRC32 ATP10B SHC1 CERK CUL4A FZD5 SYK TTC21B CHST14 ASB2 MGAT4A EEF1D RAB40C FBXL20 RPRD1B CERS5 LNX2 HOXD10 GABARAPL1 IL17RE DPY19L3 DNTTIP1 OBSL1 MMP24 ATF2 ALDH1A3 CIB2 AATF VWA7 ZNF77 IDH3G LZTS3 ZFHX3 KIF3C RIN2 CORO2A MAMSTR PDZRN3 TAB1 CYP2U1 HSDL1 GRTP1 WDSUB1 CLMP FKBP4 BICC1 NAT10 HIF1AN CDK5RAP3 EPCAM SOCS7 DDN SLC43A1 GET4 TAF3 KIF18B SLC13A3 ZCCHC14 SMOC1 TAX1BP1 PMM2 HEXIM2 TNRC6A ZNF57 CCN4 NCMAP NUP42 PABPC1 PCDH7 ANKRD46 GLIS2 PDPR ITGA9 REEP1 MYOM3 PPP1R14C ABL1 TTC32 BTBD9 TMEM38B ZNF91 METTL18 EPC1 C1GALT1C1 GRAMD1A ADARB1 PER2 DDX27 RAP2C TMEM150C SSC5D RPN2 PRPF3 CEP164 ZNF282 PABIR2 KLHDC10 EIF4A3 SLC39A13 DDX52 CRCP SLC3A2 PRR5L KIAA1549 ENOX2 URGCP DNMBP TANGO6 PNRC1 RBM3 THAP8 RAD51B YWHAB ITPKB TBC1D16 MTERF4 HUWE1 MARVELD2 CAMK2G ZNF507 JRK ATRX PAIP2B MORC2 SND1 ATP6V1H HVCN1 TTC3 LRFN4 TMEM200B TMEM88 CDC14B TTC14 KIF26B JAM3 GLIPR1 ATP6V1E2 UNC93A CFDP1 ATP6V0A1 CMTM3 SAMD11 CTNNB1 HUS1 GEMIN6 SKIL NUDCD3 ATF6B SF3B3 KLHL12 RASSF2 KARS1 ADAMTS12 MSL1 NFX1 POLG2 CMTR1 GNG4 SPHK2 NEURL2 CLDN4 SNX12 HLX PARP16 ZBED1 TMEM120A ZNF827 LCAT MAN2C1 IRS1 PIP4K2A GOLGA8B ZFAND3 TSC22D4 NUAK2 KRI1 MYO15B DDR2 DAPK2 KLHDC2 RB1CC1 MSH2 CBX8 MAP3K14 ORC6 SPON2 NAALADL2 AKAP9 NKAP PARP11 MN1 ZNF572 PARD6G WNT10A APBB1 PRPS1 UBR5 ZRSR2 NCR3LG1 WSB1 KLF7 SYNM AMER1 EME1 ZMAT2 USP54 ZBED8 LRIG1 EMC2 STRADB CDCA7 HERC5 GGCT TCFL5 CPED1 ATF7IP PRAME ARMCX6 ABCC10 AMOTL1 PARP4 PRKCQ PAGR1 CHD2 TMEM91 EXOC4 HSPB1 ATP11A PROS1 ARHGAP27 ZNF224 GLT8D2 ADK TENT4A PTPRE LRRFIP2 SMS PIWIL4 CDK8 GIT2 CTNNBL1 EGFR SCPEP1 GPR176 PPARGC1B ZNF3 CLP1 CCDC97 TMLHE VAV3 DARS2 CHCHD2 NUP93 RNF40 UBE2C AQP1 HSPD1 BNIP5 KDM4C PARP6 EFR3A MEAK7 MYH11 MRGBP CDX2 BRCA1 NIBAN1 ARPC1A ZNF875 TFAP4 MAPDA UBTD1 RUVBL1 ACSF2 JADE3 A1CF USH1C CCDC57 TAF2 NCAPD3 LPIN3 OLFML2A TCEA2 SAMD12 ATOSA WWOX DHX35 NKD2 ZNF302 FBXO2 ZFAND2B TOP1 NLRP1 ZMYM3 LSM14B LMTK2 ZMYND8 LARP1 KIFC3 RAB15 CYP4F3 GGCX CNP ANKRD13B F10 SRSF6 EPB41L4B ORC3 AKTIP LDLRAD3 USP6NL SH3KBP1 NOS3 CTSV ASB1 RBL1 ACLY ZNF212 IGFBP5 RLIM BBS9 MAP4K4 MOSPD1 COP1 MMP2 ACBD4 CEACAM6 OTULINL RAB17 CDCA5 ALPK3 PAPLN ABAT FES ZC3H3 RAB29 ZSWIM4 PRKG1 LMAN2L CCDC159 DGKD FAM13B PTPRA CISD3 CENPH SPC25 RAB24 PKD2 ENGASE FOXK1 STK38 FERMT2 NRF1 ERN1 GPRC5B STK40 PROC DNAJB2 CUX1 SATB2 OSBPL2 DIO2 TDRKH STK4 SLC36A1 ABCC5 FBXO41 CYB561D1 TSC22D1 CAMKMT DNAJC15 FAM117A NCOA5 HKDC1 HS6ST2 ADAM19 NCKAP1 TMEM117 POM121C THOC2 STOM AARSD1 EPB41L5 OGT NICN1 MRPL45 PURB ZNF251 ZNF383 FLT4 SMYD5 TRAPPC9 SBK1 GPATCH2 BTN2A1 ANXA4 MYO6 OTUD5 AXIN1 ZBTB33 RALGPS1 RP9 NLN PLEKHA7 WNT5B LZTR1 RPL30 AKAP11 SLC35D1 RUFY2 RFX2 KALRN RBMS1 CKAP5 WIF1 LBR SDC2 KAT7 IFTAP GUCY2C ZCWPW1 AKR1C3 PTGIS NFATC3 SH3YL1 PTBP1 TMEM97 ZNF629 ST3GAL2 CD72 PDPK1 YIPF6 FN3KRP TERF2 SPATA25 STAU2 SNTB1 PRSS3 PLEKHG5 CCDC71L RHCG SRF EEPD1 ARGLU1 GRK5 WDR11 PCBD1 ZNF205 ARL8A PKDCC ARAP1 IFFO1 ENPP2 ZNF738 AGAP1 SNX30 PLCG1 KIAA1217 ZNF783 GNL1 SLC6A6 FRYL HEYL RAB3IL1 LRRK1 BCORL1 ZNF107 MET TUBA1A GPR161 TTC22 STAMBP NAA16 SLC22A11 ARFGEF2 ANGEL2 HSPB7 TSPAN18 PPM1H TAF8 NF1 GNA12 MMEL1 MPP7 MBTD1 EBF4 ZNF548 ZFP90 MB21D2 TIPE3 CDIP1 TMEM63C DECR2 TSHZ1 WDR27 DCTN1 MMP15 MRAS ABCC6 RCBTB2 YTHDF1 ZNF263 AMOTL2 PXK GCLC PTPN9 COPS7B ZNF597 NOTCH1 TTC27 CUL1 OPLAH PCIF1 ARID1B SAP130 C19orf73 BCL2L1 ADNP SEMA3G ZFX SLCO4A1 SLC22A3 RNF38 POC5 CFAP20 GTF2I GNL3L ZNF217 CHDH POLR2C PKN1 LANCL1 TNS3 TRAF6 KLHL24 SLC25A15 SERINC3 GSK3B CHRDL2 MISP GBGT1 PIGU JAZF1 TYW1B ARHGEF17 CPE BMERB1 SLC46A3 ARFGEF1 VBP1 PEDS1 METTL23 BET1L CXXC4 PHYH INTS15 CPPED1 THBD MEX3C CYGB C5orf34 ZNF175 MYZAP NELFA TRPC4AP EIF1AD LDLRAD4 NCOA2 IYD DAB2IP SCRIB SAP30 HHLA2 KIF22 NR5A2 PREX1 OGDH BRPF3 AKAP8L ORC2 ZDHHC9 GFOD1 YJEFN3 CLDN9 KMT2B KIZ PARVG USP36 TAF9B ZNF707 TMEM200A RNLS RAB11FIP1 XRCC2 COG7 TADA2A SLC29A3 SIRT2 ZNF16 PHKA2 GPSM2 GSE1 TAF5L GNPDA1 TNNC2 RBM41 GPALPP1 SIRT3 TRABD2A RAPGEF5 EML1 RFC2 HIVEP1 MBTPS2 COPG2 AHSA1 MNMIP1 GOLGA7B ZFP64 EHD2 DOK4 AGO2 PIPOX BMF HOOK2 KATNB1 SLC7A6 LRRCC1 PCSK5 FSD1L ACSS1 ZNF517 SIRAL2 CHD7 ZC4H2 SCARB2 NRBP2 KANSL1 FITM2 FAM217B CDCA7L SMARCAL1 MAPRE1 ZNF703 FAM20C WASF3 CHEK1 ANKRD10 SCAMP5 LUC7L ABCB7 SS18L1 NNT KIF3B ATXN7L1 JUP DOCK9 DUSP15 VDR EPDR1 OAZ2 DDX56 SLC25A20 ACVR1 TFDP2 C12orf76 KHDRBS3 CAMK2N1 HMGB2 NADSYN1 SLC23A1 SHISA4 ATL1 GDPD1 COL4A2 TMT1B THY1 LRRC14 STAG2 TRIM44 CSGALNACT1 ID1 PSKH1 AK3 DIDO1 ZSCAN9 DPYSL3 VEZF1 ZKSCAN4 FBXW4 EIF2S2 COL14A1 SLC4A1AP PRR5 LY6E MAPKAP1 MTMR8 DOP1A FGD5 MGRN1 RALGAPB NHS KCTD7 RNF113A CDHR2 PTEN CBFA2T2 DGKZ TGFBRAP1 CAB39L BCL11A UFL1 FREM1 PARD6B EGR3 ATM EID1 RIPPLY3 MICAL2 SPAG9 MTG2 EDIL3 MSANTD4 GXYLT2 FADS3 PRRC2C USP7 SLC25A14 IFT57 SUGT1 ETNK2 THADA KLHL5 PRDM11 PTCH1 SEMA6C TTC38 NSUN5 ELN SPIDR MAGEB17 BCL2L10 VCAN PRPS2 PPP1R16B AVL9 PAN3 FHL1 PGRMC1 CDC42EP3 XYLB MDC1 NEDD4 GGA2 EFHC1 ANXA6 UBTF UBE2D4 CUL7 FTCDNL1 EBPL RTF2 AP1M1 ARNT GAB1 CEP41 TTLL1 ASXL1 HMCES TEX261 HSPA12A RBM33 PSD ZNF782 ARHGEF9 MSL2 KDM6A L3MBTL1 POLA1 SIRT5 NGEF NHLRC3 ANK3 ARID3A CXorf38 ZFP36L2 HDAC8 ALG3 HSD11B2 JPH2 EIF4EBP2 ZNF329 RAB7B CDK19 BIRC5 PTPRK HSPB6 PRKCD LRRN1 MCM3 ABHD15 CRY2 KIAA1755 SYNPO2 PDE8A FILIP1L SNX9 SRPK1 GRWD1 TRIM4 SYAP1 ZFP41 RPA3 NDUFS3 DCBLD2 RUSF1 NOSIP YIPF4 NR6A1 IDS ITCH IPO5 EPSTI1 PRLR ZNF33B NCOA3 ZNF675 LAMP2 EVC WWTR1 STX1A KIF21B HDAC5 GLYCTK F13A1 ARMC2 WDFY1 FAM131B CASP2 KIF7 DPYD CMIP LONRF1 SLC12A9 EZH1 PHACTR2 CYB5B ERBB2 PPP2R3B MID1 SERPINE1 DNMT1 PDGFA SFXN5 KCNMB1 MAP3K3 SPIN3 KPNA3 PHF2 EEA1 MVB12B PAM CDK18 PAXIP1 CCDC102A ADCY3 ACTR5 SUPT3H ATP11C PSTPIP2 ZKSCAN5 ZNF92 HS2ST1 AMDHD2 NUDT13 SORBS1 TCF7 ZNF398 VAV2 ANTXR1 ERBB3 TMPRSS4 TUBGCP6 CASK MYLK GOLIM4 NUP85 S1PR1 RAB11FIP3 PRKCE MEOX1 SPTBN1 PEX12 PRKD1 CDK10 CSTF2 SACK1D CDK5R1 XIAP ICAM2 TRAF5 EEF2K TSC22D2 TEX30 PHAF1 IGF2R DNAJC19 ZNF521 TAB3 PPP1R3E FHIP2A COBLL1 CHRAC1 MCOLN2 USP11 MAPK8IP3 WWC2 UBC TMEM63A ENPP5 PLEKHF2 ZFYVE27 STARD13 LIMK1 ZFP1 MCM7 STEEP1 EPPK1 SMG9 RBM43 PUM2 HIBADH EXOC7 PDE4A NAIF1 CDH1 SMTN SLC12A4 TRPM6 POLR3A EMD DTNB TXLNG ELMO2 COPZ2 FHOD3 LSM14A NDRG3 NCAPH TES FZD1 PLD6 BRWD3 TMEM243 GIMAP8 RFWD3 MYBL2 EPB41L1 GET1 NDUFAF6 CSTPP1 EFNA1 GPR35 THRA SULF2 MED14 GRM8 CYLD INPP4A RNF217 SHOC2 MAFK MLXIPL PIM1 TBCEL FNBP1 ASAP1 CCNH STIP1 HHAT AHNAK2 CNPY4 POGZ TUFT1 KCNAB2 R3HDM2 C6orf132 TCF7L1 PROCR GUCA2A HOXA3 SNRNP200 MRPS23 SH3PXD2B SPRYD7 SCFD2 FARP1 UBOX5 ZNF623 CHN2 ZBED8L AMOT PHLDB1 PDGFRB EFEMP2 IFI44L ICA1 MARK1 ADO GNAS PRR16 OSTM1 FAM199X RBM26 MAT1A CAMLG KXD1 ERF LTBP1 EIF1AX PAIP2 EIF2B5 WDR35 PLAGL1 TARBP1 CMTR2 MCMBP TFE3 ERCC3 EPC2 DNMT3A ELF1 CD83 OXR1 CD2BP2 FLT1 NAA40 SEMA3A WIPF1 SAP18 OLFM1 SORT1 SUN1 IGFBP3 COL27A1 IQCE COBL ULK2 VANGL2 BICD1 MPP1 ATXN1L MAGT1 SFSWAP DHRS12 GTF2F1 DMTF1 L3MBTL3 PMS2 TBP LRP1 DCAF17 ATP6V1C2 IL11RA CCDC146 FGFR1OP2 SLC38A9 NUMA1 LOXL2 MAP6D1 ARSD MAU2 PATL1 KANSL3 PIK3R1 TM9SF4 ASL AGMAT RMND5A ZNF480 PPP1R2 CCDC50 RERG MYRIP CC2D2A TNFAIP3 TMOD2 HS1BP3 FLCN MAVS E2F3 RHOT1 TMEM45B ZBTB26 YY1 PFDN4 AIFM1 CDYL POLA2 ACACB PLXNA2 RNF170 PLEKHA8 TPX2 DIAPH2 CALCOCO1 TRAPPC2B TRIM13 MUC3A FADS1 EDC3 CSTF1 CGN CALD1 PDLIM3 IFNLR1 RNF26 FBXL4 USP10 TSC22D3 NARS2 AGPAT1 PLA2G6 PRNP NMNAT3 TMEM116 YPEL2 TCTN1 KIN PBX1 MERTK DNAH1 POLI HGH1 DHX8 RDX DIAPH3 SAYSD1 ZNF554 RAB11FIP2 SP6 APMAP HSF1 BMP8B CDK5RAP1 UQCC1 YAE1 XKRX MYL9 ZNF33A EXOC6B SMARCD3 TMEM186 FOXS1 DDX19B BZW2 RECK USP42 VPS41 SHANK2 NHSL1 ZNF219 MMGT1 NCOA1 ABR GABBR1 PIGO RPL39 MAP7D2 PDSS1 TMEM44 PREP DAB2 RUNX3 MYC HSPBAP1 PAAF1 MIEF1 LMO7 TBC1D25 INPP5D STX2 KCNH2 RASA1 CRIM1 TP53INP2 SEPHS1 AP5Z1 CES2 VKORC1L1 SMAD6 PHF14 ZSCAN2 MND1 INPP5A LFNG EDC4 TRAF4 CASC3 TFDP1 SCRN1 GEMIN5 PAQR5 C17orf67 ATAT1 C2CD2 SLC46A1 ABTB2 IFRD1 HECA APOLD1 IFT70A KRABD5 EPS8 EIF4ENIF1 HSPA6 RUSC2 ZNF502 PACS1 IL34 GPC1 ZNF706 RPIA TOPBP1 GEMIN8 CXXC5 MAP3K7 ZNF696 TNRC18 COL8A2 SUPT20H TSPAN2 SERPINE2 ZNF473 ANKS3 STAU1 ZBTB49 AGBL5 CELSR3 FRS3 HSPH1 FOXO3 ZNF160 ZNF641 COG5 RRBP1 TYW2 SMURF2 NUFIP1 MRPS31 WWC3 PLA2R1 GAS2 FGF19 PLA2G15 RAD18 FTO ADAMTSL4 PDK2 SPATA13 NCOA6 ALG10 VAPB PTK2 TNPO3 DNAJB6 SATB1 SP100 RAPGEFL1 BRD7 NFE2L1 TAF1D AKAP8 ARHGEF18 ASPN GALNT11 MMRN2 SPIRE2 MLLT6 SNX25 BEX2 PLAT JARID2 AIMP2 SLC15A1 TMEM248 SLC39A11 MAML2 NDUFAF2 DENND3 ENAH ZNF558 CYYR1 TRIM56 HNRNPUL1 MPLKIP PPFIBP2 PRPSAP1 PLEKHG2 DIXDC1 CNTNAP2 SLC26A2 SLC10A3 EIF2AK2 SLC41A3 NABP1 ELOVL5 TMTC4 IFT52 NAMPT EVL BAIAP2L1 SLIT3 MYH14 OLFML3 ASB13 SSRP1 USP30 MAPK14 SCG2 SCT VEGFA RBM4B MAP4K3 CCNJ ZSWIM1 TEK SMOX H2AZ2 LUC7L3 USP40 NREP EVPL MAPK9 ACOT11 TSPYL2 NET1 KRABD4 PHF20 STAT6 UBE3C NUB1 BRI3 VPS51 PCID2 MR1 MIPEP MACIR RECQL5 SMPD4 ESPL1 LAPTM4B UBL3 THBS1 OGFR NEBL FZD6 SIRPA ZSCAN25 LEMD3 PDE3A ARHGAP23 TBC1D20 PIK3IP1 ZNF14 CPAP RFC3 TMEM109 ZNF362 CCDC92 TLX1 TSPAN33 PAX8 ARVCF SPATA2 LACC1 KANK1 SPMIP4 ABCA1 BCAS3 SLC43A2 VWF SEC31B KLF10 FASTKD4 OSBPL1A ACSS2 ST6GALNAC5 ATP1B3 BACE1 ZNF250 SLC35H1 YWHAG CYTH3 HNRNPA1L2 CTPS2 SEMA4F PXDC1 EYA2 BOD1 SOX4 CTDSP2 UXS1 ZNF350 SUGCT CCT3 TMEM65 MYO1D RBBP7 USPL1 INCENP PMFBP1 HIP1 CSGALNACT2 SHH RTKN N4BP2L2 NFATC2IP KATNAL1 FEN1 SNX8 XYLT1 CLASP1 DKC1 CAMSAP2 CCN2 C15orf40 DDX3X FRMD6 PTPRU SMURF1 SLC25A19 LAS1L DGAT2 MAP7 COL8A1 DKK2 PLEKHA6 ZC3H4 SLC19A2 RAB22A RPGR SFXN3 ZBP1 ANO6 STOX1 ESRRA GPATCH1 GDI1 TSLIG2 SYNJ2 MTURN ZNF207 PRPF19 GDPD5 RNASEH2B MKRN1 PRPF6 FANCA ENTPD6 TAF4 ABCA5 POFUT1 MACROH2A2 ZNF680 GLS RAI14 PIN4 CACNA1D HNRNPF ZNF862 TSNARE1 GTF2IRD1 ASTE1 HMCN2 SURF6 PVR ZNF441 EIF6 CYP4F12 TBC1D4 LRRC75B PRIM1 FEZ1 NAB2 MCF2L SLC25A43 USP9X RAB37 ZNF786 FOXD2 LNX1 DDAH2 PPP1R3D HERC3 HABP4 RASA3 CD5 MTCH2 SLC67A1 SCML1 BRSK2 ATP7A KHSRP ZNF669 PSORS1C1 ERCC5 APH1B WIPI2 FERMT1 ZNF789 TSR2 DUSP16 LCN12 ZBTB2 MAD1L1 CPQ SMARCA2 HTRA3 CCDC3 HEY1 CENPM SUSD1 GALNT18 LIN37 ZNF41 ACOT9 CYS1 CDR2 CHAMP1 RWDD3 EDAR FTL BTN2A2 TNRC6C ZNF337 CREBRF IRAK2 RABL2A PLXNB1 ATP6V1C1 MAF MNX1 CDC16 THRB STK36 MPZL3 ZKSCAN8 NMT2 PCMTD2 VPS11 KCTD6 MCM4 ABHD16A DNAJC6 COL4A1 RAVER1 ZFC3H1 TLDC2 MYO1F OPHN1 ARAP3 RFC4 ATIC CBL TIMP3 SDC4 WBP1 IL16 ABCB1 PRR15 SUSD3 ELMO1 CSTF2T TOP1MT TIMP2 CEP43 ZNF280D CHST3 SLC39A10 POLR1A UNC5CL KMT2A NR1D1 ZNRF2 AMACR SETD6 PECAM1 TCAF1 CHPT1 ATP6AP2 EFHD1 OBI1 TMEM255B LSM11 SNRPC BRCC3 LAMA4 NCS1 AXIN2 CABLES2 HDIP1 UPRT AHCY VMA22 SLC7A5 RRAGB MLLT10 ZNF2 KBTBD7 NOD1 LRCH1 UPF3A SH3BGRL WNT3 EGR2 ZNF503 NEIL1 RAE1 CTTNBP2 NOTUM RPL10 IQGAP3 EPS8L2 RNF146 KAT6A RFFL IQSEC2 SPARCL1 CHM DYNC1I2 WDR37 PHF20L1 DPF2 PSME3IP1 DUS1L TCERG1 RNF215 IRF2BP2 PEX1 DOCK4 ITGB5 ANKS1A CCDC86 PDK4 KRT15 NUDT3 RHEB ZNF846 GNAI2 NYNRIN TSPAN9 SLC2A12 ATP7B ZDHHC17 PLCE1 F11R KCNK5 IL13RA1 NR2F1 SSPN MAN1C1 ZNF711 SMTNL2 BFSP1 CBX1 LMBR1 HNRNPH3 NSUN6 OSGIN2 NUDT4 NR1I2 ACE2 TLCD2 ZNF485 IGF1R HILPDA ZNF304 TRRAP MRPL53 CHST13 FGFR3 NUP155 TRMT2B POLR2G IRAK4 CUEDC1 KDM2B CEP68 ACAN ZBTB18 ACBD7 ANKRD13A GMCL1 LTBP3 DUSP3 RNF43 LMF1 AAK1 C2orf42 EIF4H ATMIN TUBB6 HROB STMN3 FLNA SULF1 GARIN5A MICAL3 TSEN54 TSPAN11 TMEM87B GRIPAP1 LSM8 EBP RNF32 HELLS CCDC22 WASL PANK1 TRAPPC2 SMPD1 SFI1 CYP2S1 SRCIN1 REPS2 PTMA NPR1 GRAMD4 RHEBL1 NXN KSR1 MTMR11 FRY ZNF565 CERS4 VIPR1 SIAH1 ING5 TTPAL NIPBL SHARPIN SESN1 TP53RK NEURL3 FCHSD1 PPP1R12C ZNF446 PLA2G4C ATP2C2 BMPR2 ZSCAN12 ACTN4 NHERF1 WDR45 CDK13 ARHGEF6 MCTS1 LAMP3 PRELID2 INAVA LRP11 FOXQ1 RBM39 DSN1 MTIF3 SERINC5 CDH13 C2orf15 ELK1 GINS2 FBLN1 STK24 ZER1 BMPR1A FBXL3 FMO4 TMEM86A GASK1B ANO10 POM121 MEST ETV4 SRPK2 ZCCHC24 UTRN VAV1 NTN1 SLC26A1 SH3GL1 KLHL8 DKK3 CRYGS ORAI2 UBE2I SMAD3 RNF216 DDC LSAMP CEACAM1 ARL4A SEMA6D SLC25A42 PTPRB BEND7 MED30 ZBTB46 EREG TTC31 C14orf93 NXF1 ARB2A PEX16 RXFP4 CNN1 UTP14A EDN1 CDK17 RPP30 WT1 RSBN1L TMEM198 PM20D2 TCOF1 DNASE1 LRRC37A3 BAHCC1 PROSER1 RAB6A MTNAP1 ERV3-1 MPC2 OTULIN TMEM192 B4GALT5 ZNF12 NUDT7 PHRF1 RSPO3 KCTD18 ZC3H18 KANK2 GOSR2 GATAD1 RARB CCNB1 NKRF JAK3 PDGFC GCSH UBE2A ZCCHC3 SLC2A9 CEP250 PRKD3 RHBDD1 FNBP1L ZNF608 CBLL1 TTC17 TTLL4 NPAS2 RAD51D TOMM34 RBM45 IMMP2L OAT BDH2 ALPL BBS10 ZNF254 RAB40B PLSCR4 PTK7 FNDC1 TGFB1I1 FAM24B CWF19L1 ZBTB38 LZTS2 KAZN SLC20A2 RMI2 RPS6KA3 CCDC93 FGFR1 GPATCH8 TEF BTRC MUC20 MKI67 KDM3A SPATA2L KIAA0232 ALG13 NEK3 EIF2S3 PTPN1 SCAP KMT2C BCAP31 CFTR SLC9A8 MSRB3 ZNF182 BCAM TBC1D2B MLH3 TULP4 CNOT1 MED29 ACTR3B LIG3 POLR3C TAFA5 AOAH EPHB1 TMEM184A ZSWIM5 SETDB1 INMT RAD50 WWC1 PLEKHB1 CLASRP MAPKAPK2 FKBP7 ZNF185 TP53BP1 PTPN12 ABI2 SLC9A9 RNF157 CFAP263 CACHD1 BCL9 DENND1A KIF12 PUF60 TUBG2 SCML2 MBNL2 DCAF4 GTF2F2 HDHD3 BCL11B EEFSEC UBN1 DIP2C TUBGCP3 RHOBTB1 PTPN4 TRIM2 KCTD10 DTX4 CCNL1 STON2 GARRE1 TONSL ALKBH3 PHF8 IGSF23 FKBP9 TMEM185B COL9A3 ABLIM2 SLC2A11 NINL DSCC1 PLEKHA5 DCAKD ACE C8orf33 ATP9A SMG8 TNS1 ZNF25 DENND4C EFNB1 MEF2C TPD52L2 PDX1 VPS36 PHYKPL SKA3 WNK2 SNRPE CFL1 CCR7 CNNM3 VCF2 PI4K2A ADAMTS13 PMEPA1 SETD4 YPEL5 SIK3 BAZ1B PHC1 SPR ACVR1B AGK UBE2V1 NONO SEMA3C CAMK1D EMILIN1 PXMP4 RNF8 KCTD20 LAMP1 VASN MARK4 CDH17 VAMP7 OCLN PDGFRA RBL2 ALDH5A1 NEU3 FIRRM SANBR RAB5IF DOCK1 KANK3 RPP38 HUNK FGF18 ZNF391 TJP2 RNF44 CCDC170 MAML1 ILDR1 CCNA2 ZSCAN16 SECISBP2 YAP1 ATXN7L2 PGS1 NELFCD KLHL11 SENP6 GTF2H4 PTDSS2 IL6R DCAF7 COMMD6 LAMA3 DHX40 ACSL5 ZNF195 SUN2 LAT2 DNAJC2 LMNB1 AKIP1 CCDC80 PHLPP2 FBXL12

Column: 41598_2018_36168_MOESM8_ESM.xlsx-Gene_candidates_for_BN-HNF4A
Caption: for MECP2, 5 ones for HSF1 as the variables in Bayesian networks (Supplementary Table **S7**)  Supplementary Table S7
Genes (36): F10 ZFTA RTKN EFNA1 EEPD1 CUX1 SRCIN1 NR1D1 NUFIP1 SMYD5 SEMA6C GTF2F2 MTIF3 VEGFA KIAA1549 CDK18 APBB1 TMPRSS4 FOXQ1 GRTP1 SHARPIN ZNF696 GRHL2 LRCH1 DHRS12 ZDHHC9 STK24 TUFT1 MAPKAP1 NGEF SPRYD7 WIF1 ETV4 GTF2IRD1 FBXL12 LMO7

Column: 41598_2018_36168_MOESM8_ESM.xlsx-Gene_candidates_for_BN-RAD21
Caption: for MECP2, 5 ones for HSF1 as the variables in Bayesian networks (Supplementary Table **S7**)  Supplementary Table S7
Genes (45): GTF2F2 SPIN3 PRR15 ZNF517 PAN3 LMO7 HSPH1 CDK8 HSF1 ZNF34 SERINC3 TUBGCP3 SUPT20H PTK2 EPB41L1 TOP1MT RPIA AQP1 ZFTA ZNF696 CDC16 ARHGEF7 TMTC4 CYTH3 MED30 RPL30 TDRKH GRHL2 ETNK2 ZNF251 TYW2 GNG4 EBPL ZDHHC9 SPRYD7 GPALPP1 TRAPPC9 PABPC1 IPO5 PROSER1 USPL1 STK24 PCID2 NUFIP1 ATF6B

Column: 41598_2018_36168_MOESM8_ESM.xlsx-Gene_candidates_for_BN-MECP2
Caption: for MECP2, 5 ones for HSF1 as the variables in Bayesian networks (Supplementary Table **S7**)  Supplementary Table S7
Genes (70): CDK18 EFHD1 GBGT1 ZNF34 EEPD1 WIF1 ATP11A UXS1 TMTC4 SLC41A3 TUFT1 HDAC5 MUC20 TDRKH GNG4 SERPINE2 N4BP2L2 ZNF517 HOXA3 PTK2 ZDHHC9 DNASE1 RTKN PCIF1 LTBP3 GTF2F2 CYTH3 COL9A3 EPB41L1 SLC35H1 SPRYD7 GTF2IRD1 SHISA4 CUX1 BCAM VEGFA PTK7 TNNC2 SPIN3 SRCIN1 TSPAN18 RPIA LAMP1 SCT CDK8 BEX2 LRCH1 TCEA2 STK24 TSC22D4 FARP1 SMYD5 CAB39L USPL1 TOP1MT SNTB1 SUPT20H DHRS12 ARHGEF7 NKD2 LMO7 ARL8A ZNF251 BMERB1 CDC16 SEMA6C IRF2BP2 SERINC3 DNAJB6 GPALPP1

Column: 41598_2018_36168_MOESM8_ESM.xlsx-Gene_candidates_for_BN-HSF1
Caption: for MECP2, 5 ones for HSF1 as the variables in Bayesian networks (Supplementary Table **S7**)  Supplementary Table S7
Genes (5): CENPM HSPH1 SLC35H1 GDI1 EPB41L1

Column: 41598_2018_36168_MOESM8_ESM.xlsx-HNF4A-Non-metastasis
Caption: for MECP2, 5 ones for HSF1 as the variables in Bayesian networks (Supplementary Table **S7**)  Supplementary Table S7
Genes (12): RTKN STK24 CUX1 GTF2IRD1 LMO7 APBB1 ZNF696 SRCIN1 GTF2F2 NUFIP1 F10 DHRS12

Column: 41598_2018_36168_MOESM8_ESM.xlsx-HNF4A-Unnamed_1
Caption: for MECP2, 5 ones for HSF1 as the variables in Bayesian networks (Supplementary Table **S7**)  Supplementary Table S7
Genes (18): GRTP1 CUX1 VEGFA GTF2F2 MTIF3 CDK18 SHARPIN SEMA6C NUFIP1 APBB1 KIAA1549 ZFTA GRHL2 LRCH1 SPRYD7 SMYD5 EEPD1 NGEF

Column: 41598_2018_36168_MOESM8_ESM.xlsx-HNF4A-Metastasis
Caption: for MECP2, 5 ones for HSF1 as the variables in Bayesian networks (Supplementary Table **S7**)  Supplementary Table S7
Genes (7): LMO7 GTF2F2 RTKN NUFIP1 APBB1 ZNF696 GRHL2

Column: 41598_2018_36168_MOESM8_ESM.xlsx-HNF4A-Unnamed_5
Caption: for MECP2, 5 ones for HSF1 as the variables in Bayesian networks (Supplementary Table **S7**)  Supplementary Table S7
Genes (9): LRCH1 SMYD5 ZFTA MTIF3 SPRYD7 SEMA6C ZNF696 GTF2F2 GRTP1

Column: 41598_2018_36168_MOESM8_ESM.xlsx-MECP2-Non-metastasis
Caption: for MECP2, 5 ones for HSF1 as the variables in Bayesian networks (Supplementary Table **S7**)  Supplementary Table S7
Genes (29): DNASE1 GTF2F2 PCIF1 ARHGEF7 BMERB1 SRCIN1 TNNC2 RPIA TSPAN18 TUFT1 LTBP3 TCEA2 HDAC5 TMTC4 SHISA4 FARP1 SLC35H1 SUPT20H ZDHHC9 EPB41L1 GTF2IRD1 RTKN CDC16 ZNF251 USPL1 ZNF517 LMO7 GPALPP1 SERINC3

Column: 41598_2018_36168_MOESM8_ESM.xlsx-MECP2-Unnamed_1
Caption: for MECP2, 5 ones for HSF1 as the variables in Bayesian networks (Supplementary Table **S7**)  Supplementary Table S7
Genes (37): ZDHHC9 CDK18 PCIF1 EPB41L1 N4BP2L2 LRCH1 CUX1 SMYD5 SRCIN1 SPRYD7 TNNC2 EFHD1 SLC35H1 ZNF517 DHRS12 TOP1MT ZNF34 SUPT20H BMERB1 GPALPP1 DNASE1 CAB39L PTK2 HOXA3 GTF2F2 GNG4 SEMA6C TMTC4 VEGFA SPIN3 TCEA2 FARP1 MUC20 TDRKH SHISA4 ATP11A BCAM

Column: 41598_2018_36168_MOESM8_ESM.xlsx-MECP2-Metastasis
Caption: for MECP2, 5 ones for HSF1 as the variables in Bayesian networks (Supplementary Table **S7**)  Supplementary Table S7
Genes (10): STK24 ZNF251 ARHGEF7 LMO7 GTF2F2 PCIF1 RTKN ZNF517 SRCIN1 SHISA4

Column: 41598_2018_36168_MOESM8_ESM.xlsx-MECP2-Unnamed_5
Caption: for MECP2, 5 ones for HSF1 as the variables in Bayesian networks (Supplementary Table **S7**)  Supplementary Table S7
Genes (10): SLC35H1 TOP1MT SPRYD7 LAMP1 SMYD5 LTBP3 LRCH1 PTK2 TMTC4 DNASE1

Column: 41598_2018_36168_MOESM8_ESM.xlsx-RAD21-Non-metastasis
Caption: for MECP2, 5 ones for HSF1 as the variables in Bayesian networks (Supplementary Table **S7**)  Supplementary Table S7
Genes (21): ZNF517 CDC16 NUFIP1 PCID2 ZNF696 SUPT20H PABPC1 EPB41L1 IPO5 SERINC3 AQP1 GPALPP1 GTF2F2 PTK2 ARHGEF7 ZDHHC9 HSF1 PROSER1 GNG4 ZNF251 USPL1

Column: 41598_2018_36168_MOESM8_ESM.xlsx-RAD21-Unnamed_1
Caption: for MECP2, 5 ones for HSF1 as the variables in Bayesian networks (Supplementary Table **S7**)  Supplementary Table S7
Genes (28): PAN3 TRAPPC9 TDRKH GTF2F2 SPRYD7 HSPH1 CYTH3 CDC16 TUBGCP3 RPIA PROSER1 PRR15 GPALPP1 ZFTA TMTC4 ZNF34 USPL1 RPL30 ATF6B ZNF696 HSF1 GRHL2 ZDHHC9 IPO5 PTK2 SPIN3 SUPT20H TOP1MT

Column: 41598_2018_36168_MOESM8_ESM.xlsx-RAD21-Metastasis
Caption: for MECP2, 5 ones for HSF1 as the variables in Bayesian networks (Supplementary Table **S7**)  Supplementary Table S7
Genes (7): PTK2 GTF2F2 ZNF696 ARHGEF7 ZNF517 AQP1 PCID2

Column: 41598_2018_36168_MOESM8_ESM.xlsx-RAD21-Unnamed_5
Caption: for MECP2, 5 ones for HSF1 as the variables in Bayesian networks (Supplementary Table **S7**)  Supplementary Table S7
Genes (9): CDC16 TUBGCP3 ZFTA CYTH3 ZNF251 TMTC4 HSF1 TOP1MT SPRYD7
